Paper: PMC10122315
Source: Rummagene, which extracts columns of genes from supplementary tables. Genes are given as human symbols even where the study used another organism, and not in the table's order.

Column: 40246_2023_484_MOESM6_ESM.csv--TF_name
Caption: Our results also showed that the DNAm level at cg138**6**  Additional file 6. Transcription factor classification by JASPAR and MeDReaders
Genes (34): BHLHA15, ELF2, FOXI1, MAZ, FLI1, BHLHE22, GSX2, STAT3, ZBTB18, TFAP4, HIC2, NFATC3, REL, HINFP, TEAD3, RFX2, TCF21, ETV6, ELK1, MYF5, NEUROG2, TFAP2E, SMAD2, ETS2, OTX2, MEIS1, JUND, TFAP2C, DBP, ETV7, ETS1, FERD3L, TFAP2B, TFAP2A
